Paper: PMC11696379
Gene lists read by software from the paper's tables and supplementary files (Rummagene). Names were converted to human gene symbols, whatever the organism studied; row order is not kept.

Column: 41598_2024_84062_MOESM6_ESM.xlsx-KEGG_TOLL_LIKE_RECEPTOR_SIGNALI-KEGG_TOLL_LIKE_RECEPTOR_SIGNALING_PATHWAY
Genes (102): AKT1 AKT2 AKT3 CASP8 CCL3 CCL4 CCL5 CD14 CD40 CD80 CD86 CHUK CTSK CXCL10 CXCL11 CXCL8 CXCL9 FADD FOS IFNA1 IFNA10 IFNA13 IFNA14 IFNA16 IFNA17 IFNA2 IFNA21 IFNA4 IFNA5 IFNA6 IFNA7 IFNA8 IFNAR1 IFNAR2 IFNB1 IKBKB IKBKE IKBKG IL12A IL12B IL1B IL6 IRAK1 IRAK4 IRF3 IRF5 IRF7 JUN LBP LY96 MAP2K1 MAP2K2 MAP2K3 MAP2K4 MAP2K6 MAP2K7 MAP3K7 MAP3K8 MAPK1 MAPK10 MAPK11 MAPK12 MAPK13 MAPK14 MAPK3 MAPK8 MAPK9 MYD88 NFKB1 NFKBIA PIK3CA PIK3CB PIK3CD PIK3CG PIK3R1 PIK3R2 PIK3R3 PIK3R5 RAC1 RELA RIPK1 SPP1 STAT1 TAB1 TAB2 TBK1 TICAM1 TICAM2 TIRAP TLR1 TLR2 TLR3 TLR4 TLR5 TLR6 TLR7 TLR8 TLR9 TNF TOLLIP TRAF3 TRAF6

Column: 41598_2024_84062_MOESM7_ESM.xlsx-fea_df-features
Genes (33): AGRN ANLN ATP8B3 CDA CHST11 CST6 DCBLD2 DLGAP5 IGF2BP2 IGF2BP3 INSIG2 ITGA3 KIF23 LAMC2 MET NT5E OSBPL3 PLXNA1 PMAIP1 PPFIBP1 RHBDF2 SACK1A SCEL SEMA3A SEMA7A SLC20A1 SLC2A1 TGFBI TGM2 TMCC1 TMOD3 UBA6 UPP1
